Paper: PMC9834281
Source: Rummagene, which extracts columns of genes from supplementary tables. Genes are given as human symbols even where the study used another organism, and not in the table's order.

Column: 41598_2022_22259_MOESM7_ESM.xls-Genes_related_to_aging-Genes_related_to_aging
Caption: among which 38 were up-regulated and 49 were down-regulated in SKCM (Fig. 1a‒c, Table **S1**)  Supplementary Table S1
Genes (306): UCP1, HIF1A, PARP1, RECQL4, FGF21, PPARGC1A, RPA1, PDGFRA, CISD2, BUB3, MDM2, BDNF, YWHAZ, IL7, MSRA, PRKDC, MT-CO1, ADCY5, POLG, FEN1, CETP, BLM, UBB, MAPK3, TFDP1, MIF, PIN1, SOD1, APOE, AKT1, C1QA, HDAC3, ERCC3, NGF, PLAU, IL2RG, ELN, PLCG2, FAS, MLH1, CCN2, GHRHR, SSTR3, ATP5PO, E2F1, ATR, RB1, MYC, DGAT1, ATM, NGFR, CREBBP, TXN, IL2, APOC3, BRCA1, HMGB2, S100B, HRAS, XRCC6, CEBPA, PPARA, ABL1, PPARG, IGFBP3, IL6, PCK1, GTF2H2, H2AX, HDAC1, GDF11, ZMPSTE24, COQ7, NFKBIA, PEX5, HSPA9, SUMO1, BUB1B, AR, CDKN2B, VCP, TRPV1, CREB1, KL, SLC13A1, IGF1R, HIC1, SOD2, BRCA2, HBP1, APEX1, PPP1CA, NBN, HSF1, POLB, ERCC1, MAPK9, CDKN2A, PTGS2, SST, CHEK2, TERT, BMAL1, TOP1, IGF2, RAE1, CLU, PROP1, DBN1, PRKCA, IGF1, HOXB7, BMI1, BAX, STUB1, CLOCK, PDGFB, MAPK14, PMCH, HESX1, NCOR1, STAT5A, EFEMP1, TRAP1, GCLM, NFE2L1, ERCC6, UBE2I, ERCC2, GHR, HELLS, MAPT, PTK2B, EEF1A1, TFAP2A, HSPA1B, HDAC2, RET, PDPK1, EPOR, EMD, TP63, MT1E, IRS2, TCF3, APP, SNCG, INSR, CEBPB, PIK3CA, MAPK8, MTOR, JUND, SQSTM1, GSK3A, HSPA1A, PAPPA, CSNK1E, SERPINE1, PON1, STAT5B, EEF2, TOP3B, PDGFRB, LEPR, STAT3, KCNA3, UCHL1, RICTOR, NFKB1, IRS1, CNR1, BAK1, GRN, ARHGAP1, CDKN1A, TP73, ERCC8, PCNA, NUDT1, IL7R, LMNB1, NOG, SPRTN, GHRH, TGFB1, PML, FGF23, HSP90AA1, UCP3, POLD1, CCNA2, GSS, CACNA1A, NR3C1, SUN1, NRG1, UCP2, RAD51, RGN, APTX, TAF1, GSTP1, PTK2, LEP, EGR1, TP53BP1, AGPAT2, TOP2B, TERF2, MED1, A2M, SIN3A, XRCC5, WRN, SIRT7, FOXO1, TBP, AGTR1, HOXC4, EPS8, GCLC, TNF, SIRT6, PPM1D, NFE2L2, XPA, SIRT1, MAX, ERCC4, FOS, JUN, IGFBP2, CAT, BCL2, PTPN1, GPX4, PTEN, INS, POU1F1, PIK3R1, GSR, PRDX1, HSPD1, LMNA, IFNB1, EGFR, HSPA8, GRB2, SOCS2, CDC42, GPX1, RELA, MXI1, HTRA2, CTF1, TPP2, STK11, PYCR1, SIRT3, VEGFA, ESR1, LRP2, JAK2, CTNNB1, GH1, DDIT3, NCOR2, SP1, ERCC5, FOXO4, PTPN11, FGFR1, PCMT1, DLL3, PRKCD, TERF1, PIK3CB, GSTA4, HTT, EEF1E1, FOXM1, MXD1, ATF2, PSEN1, NFKB2, EIF5A2, BSCL2, FLT1, CDK1, ERBB2, SDHC, GSK3B, SHC1, RAD52, MAP3K5, POLA1, AIFM1, EGF, TOP2A, HMGB1, EP300, CDK7, FOXO3, TP53, IKBKB

Column: 41598_2022_22259_MOESM7_ESM.xls-ARGs_DEGs-Aging_related_genes_Differentially_expressed_genes
Caption: among which 38 were up-regulated and 49 were down-regulated in SKCM (Fig. 1a‒c, Table **S1**)  Supplementary Table S1
Genes (87): IL7, CDKN2A, NOG, NGFR, CNR1, MAPT, TGFB1, LEP, HMGB2, MAP3K5, FOXO1, IGF1R, MAX, CDC42, CAT, PPARG, C1QA, NCOR2, AGTR1, ATM, PTGS2, SSTR3, GRB2, PRDX1, CEBPA, HOXC4, DBN1, INSR, UCP2, NFKB1, NGF, PDGFRA, SUMO1, TP53BP1, PRKCA, MT1E, CETP, GDF11, PCNA, IGF2, NFKB2, CLU, CTF1, LMNA, FLT1, XPA, LRP2, FAS, EPOR, CDKN2B, GPX1, IL2RG, TXN, VEGFA, SOD2, EGR1, SERPINE1, PPARGC1A, DLL3, LMNB1, TFAP2A, CSNK1E, FOXO4, PPARA, TNF, KCNA3, IGFBP3, EPS8, GSTA4, PLCG2, PTK2B, APOE, HMGB1, JUN, TP73, GHR, HIF1A, IRS1, S100B, JAK2, IRS2, SUN1, NFKBIA, STAT5A, FOXO3, IL7R, FGFR1

Column: 41598_2022_22259_MOESM8_ESM.xls-lasso_result-lasso_result; 41598_2022_22259_MOESM8_ESM.xls-multivariate_cox_result-multivariate_cox_result
Caption: 18 ARGs with prognostic value were screened by LASSO regression analysis (Fig. 2, Table **S2**)  Supplementary Table S2
Genes (18): C1QA, DLL3, PDGFRA, IGF2, KCNA3, DBN1, TXN, PPARGC1A, IRS2, S100B, VEGFA, SOD2, TFAP2A, IGFBP3, CSNK1E, NFKBIA, NGF, PRDX1
